Paper: PMC12713319
Source: Rummagene, which extracts columns of genes from supplementary tables. Genes are given as human symbols even where the study used another organism, and not in the table's order.

Column: Data_Sheet_1.PDF-2-S05
Genes (11): RPS21, RPS13, RPS25, RPS17, RPS24, RPS16, RPS18, RPS19, RPS20, RPS15, RPS23
